Paper: PMC12501316
Source: Rummagene, which extracts columns of genes from supplementary tables. Genes are given as human symbols even where the study used another organism, and not in the table's order.

Column: 41598_2025_18807_MOESM8_ESM.xlsx-enriched_motifs_pMN_pval-Unnamed_8; 41598_2025_18807_MOESM8_ESM.xlsx-enriched_motifs_eMN_pval-motif_name; 41598_2025_18807_MOESM8_ESM.xlsx-enriched_motifs_MMCPMC-motif_name; 41598_2025_18807_MOESM8_ESM.xlsx-Enriched_motifs_LMC-motif_name; 41598_2025_18807_MOESM8_ESM.xlsx-enriched_motifs_PGC_pval-motif_name
Genes (559): IKZF1, PLAGL2, JUNB, GLIS1, POU5F1B, ZNF354C, KLF3, TWIST1, LHX2, HESX1, ASCL1, OSR1, FOXA2, HMBOX1, SOX2, FOXO4, EVX1, BACH2, BARX1, TP63, SMAD3, MEOX1, DUX4, ELF5, SP9, NFIC, RFX7, ARNT2, ZNF682, BHLHE22, SIX1, GLI3, MSGN1, RFX1, IRF5, ETV5, ZNF410, TBX4, GCM2, NFATC1, NKX6-1, THRB, GBX2, INSM1, NR2C1, EBF3, ZIC3, TBX21, NFIX, TFE3, KLF13, FOXE1, MYBL1, GATA3, SRF, ZNF263, TP73, HIF1A, TEAD2, NR1H4, ETV2, E2F2, TGIF2LX, UNCX, HNF4A, ZBTB32, CDX4, SPIB, ZNF24, ELK3, SREBF2, KLF11, NEUROD2, IRF8, TFAP2A, MAF, ISL2, TBX1, GSC, NFYC, FOXP2, HOXC4, EMX1, NFATC3, RORB, LBX1, TCF7L2, ARGFX, SRY, ZNF317, ZBTB18, FOXA3, ESRRA, FOXK2, HOXB8, BARX2, TCFL5, ZSCAN4, NR1D2, IRF2, VENTX, POU3F2, PPARG, SOHLH2, HOXA10, E2F6, HAND2, USF1, HSF2, FEV, MAZ, RFX3, GBX1, IRF1, GLIS3, ONECUT2, BARHL1, OSR2, RELB, HOXC9, RUNX1, FLI1, NKX2-3, POU2F3, ZBTB7C, HES7, PDX1, HOXB2, GLI2, RREB1, FOXD2, GATA1, TBX5, TEAD1, RHOXF1, GSX2, ETV3, TFAP2B, ATF6, TBP, NKX2-8, E2F3, MITF, TFEC, SOX10, FOSL2, OVOL2, REL, RUNX2, CTCF, HNF1A, POU2F2, YY1, FOXF2, ZIC4, CTCFL, ELF4, MEIS3, ZNF136, CREB3, MAFG, MYF5, E2F4, HOXB7, JUN, NFKB2, BHLHE40, ZNF384, CUX2, NR3C2, MYOG, HINFP, GATA4, RELA, NR5A1, NFYA, ETS1, SP2, EOMES, MZF1, KLF16, DRGX, MEIS2, NFKB1, NKX2-2, HOXC12, PHOX2B, HOXB13, FOXP3, EMX2, KLF15, SMAD5, NR1I2, TBX3, ELK4, HES1, MNX1, VDR, PAX3, ZBTB33, GCM1, ZNF148, BATF3, FOXH1, SNAI2, ZSCAN29, FOXI1, TBX20, ETV1, MYF6, TBR1, PBX3, NKX6-3, RORC, TGIF1, CEBPG, PRRX1, ZNF652, SOX8, PKNOX1, NEUROG1, HNF4G, TBXT, MAFF, ZNF740, TEAD4, HSF1, TBX6, BACH1, ESX1, KLF2, SCRT2, BATF, ESR2, NFAT5, HOXC8, ESRRB, RBPJ, GRHL1, ZNF382, NHLH2, MAX, TBX19, NR1I3, TBX15, SP8, HOXD9, TFCP2, EN2, ATF7, BCL6, VAX1, GSC2, TGIF2, HOXB9, GSX1, PBX2, ZNF449, MTF1, HOXC11, HES5, TGIF2LY, IRF4, OTX2, KLF17, NFATC4, FOXO3, ERF, CEBPE, ATF2, MEF2C, PRDM4, MYB, HEY2, MEOX2, ELF3, MYCN, ZNF140, BCL6B, GMEB2, FOXB1, RARA, SNAI3, SOX4, KLF4, MLXIPL, KLF9, NR2C2, VAX2, E2F7, SOX13, ELK1, POU6F1, NRL, ATF3, NR4A2, TCF4, NOTO, MEF2A, ZNF143, DUXA, EHF, ZIC5, NEUROD1, ISX, EBF1, GABPA, ZNF75D, ZNF460, HOXD13, ZNF341, PAX7, ATF4, MYOD1, FOSL1, RXRG, PBX1, OLIG2, LBX2, NFE2L1, HSF4, NR2F2, NKX2-5, NR4A1, HOXC13, GLIS2, BSX, NRF1, ZNF684, PAX6, PRDM1, POU2F1, IRF3, REST, HOXD8, POU6F2, TCF7, ETV4, DMRTC2, FOXC2, POU1F1, E2F1, SOX18, PITX2, ZEB1, FOXC1, CREB1, HOXA5, PITX3, HOXD4, NFIL3, SOX14, PAX5, SPI1, FOXD1, MYC, TFDP1, SP1, ZBTB12, ZBTB26, VSX1, SOX9, ZBTB7A, HOXD3, ZNF135, HNF1B, BARHL2, RAX2, ELF2, PAX9, ZBTB14, OLIG3, TFAP2C, STAT1, MXI1, OTX1, EGR2, HOXC10, DBP, TCF7L1, ERG, HOXB5, SREBF1, FOXO6, KLF5, ZNF16, HIC2, ZBED1, TP53, HOXA6, SPDEF, HOXB3, EGR3, FOXG1, MEF2B, GFI1, POU5F1, DMRTA2, NHLH1, HOXB6, NFIA, PAX4, PHOX2A, ZBTB7B, GATA2, POU3F1, THAP11, MLX, IRF6, ONECUT3, FIGLA, TBX2, MYBL2, SP4, PAX1, SNAI1, EGR4, SOX12, BHLHE41, CREM, NFIB, POU3F3, NR1D1, ONECUT1, VEZF1, IRF7, ETS2, PROP1, HLF, ZNF282, CENPB, RFX2, LIN54, PITX1, DMRT3, RXRB, FOXL1, FOXN3, SOX21, JUND, OLIG1, MSANTD3, LHX9, LMX1B, HES6, CDX2, CUX1, TFAP2E, EGR1, MAFK, KLF6, LEF1, JDP2, NR2F1, ATOH7, ETV6, HOXD11, RAX, ZNF274, CREB3L4, NR3C1, CEBPD, RUNX3, NFE2, TEF, POU4F1, MSX1, TBX18, HES2, SOX15, CEBPA, DPRX, NFATC2, SHOX, STAT3, CEBPB, DLX5, MSX2, KLF10, MIXL1, TCF3, TFEB, CREB3L1, PRRX2, VSX2, HOXA9, POU3F4, LHX5, FERD3L, OVOL1, LHX6, EN1, LHX1, HOXD10, ZNF528, PKNOX2, HOXD12, ALX3, MEF2D, THAP1, ZKSCAN1, MGA, FOXP1, FOS, GRHL2, CDX1, IRF9, NFYB, FOXA1, LMX1A, MSC, XBP1, POU4F3, ZIC1, E2F8, NKX6-2, ZBTB6, HOXA1, KLF14, GATA6, ZKSCAN5, MAFA, PLAG1, ESR1, TFAP4, HOXB4, SCRT1, HEY1, RFX4, HOXA7, HOXA4, DLX6, USF2, PPARD, PROX1, NEUROG2, SPIC, SP3, CLOCK, ELF1, TLX2, ZFP42, YY2, HOXA2, EVX2, MNT, NR6A1, GATA5, ZFP57, RORA, FOXK1, HLTF, RFX5, MEIS1, BHLHE23, SIX2, TEAD3, HOXA13, POU4F2
